Paper: PMC12433953
Gene lists read by software from the paper's tables and supplementary files (Rummagene). Names were converted to human gene symbols, whatever the organism studied; row order is not kept.

Column: DataSheet2.xlsx-Supplementary_Table_S2-Supplementary_Table_S2_Amplification_primer_sequences
Genes (6): CLIC3, COL10A1, GAPDH, MMP13, RUNX2, SPP1
